Source: Rummagene, which extracts columns of genes from supplementary tables. Genes are given as human symbols even where the study used another organism, and not in the table's order.

Genes (289): R3HDM4, UBE3B, ZNF208, BTBD1, ST13, LPIN2, MARK4, RUNDC1, ADAMTS10, KRT81, AP2A1, PIK3R2, AHNAK2, MIEF1, MYO5B, C11orf87, PKMYT1, HTR7, RDH13, FGF9, SUCLA2, IRGQ, F7, GART, TTI1, FAHD1, FASTKD5, ACE, MYBBP1A, SPMIP5, PTPRE, GGA3, ACYP1, GRIPAP1, ZNF93, CPLX3, LRP3, FBXW9, SLC39A6, PPP1R1A, MARS1, INSYN1, TMEM255A, CABP7, DOC2B, SLC25A42, EBF3, ARIH1, ADPRHL1, WDR24, MAGEE1, OTUD5, SVOP, C12orf75, RNF26, DTWD1, FAM161B, ZNF493, IFT38, ANKRD27, GABARAPL1, MTCL1, SPIRE2, PAK5, MAPK8IP1, MAFG, PCSK2, ZNF534, ZNF554, CDC50B, MPND, USP12, TP53BP1, LENG9, ARPP19, GABRA5, CBLN4, CDYL2, LZTS3, GFOD2, RPS6KA6, APBB1, MCU, ANKRD52, ZCCHC18, FKBP4, FEN1, IER2, CIAPIN1, EEF2, SLC25A17, DMKN, MBD2, SEZ6, NUDT14, SLX4, TMEM117, MYH10, WFDC2, AFF2, OR2C1, NOMO1, DNAL4, HS3ST4, SCARB1, NF2, APP, USP51, CHRNA3, PDZD4, ACBD4, ACTR6, TOMM34, SHOC2, ZNF821, REX1BD, ITFG2, GVQW3, KISS1R, CCNY, HERC1, RRN3, FIGNL2, FAM174B, DEF8, ACTN1, TMEM38A, PPP1R13B, NAPB, EPS15L1, TXNDC16, XK, NEDD4L, ARHGAP20, GRP, GNG3, OBI1, MFSD12, ASS1, APOOL, B4GALT5, PLD6, ZNF649, CFAP119, BAIAP2, NDRG4, KIF3B, CDC25B, SYNJ1, NRXN2, ZNF875, STK32C, NHSL2, MXRA7, TRPM2, RLIM, LMNTD2, ATP6V0D1, MNT, YPEL4, PCBP3, EXOSC6, TMEM132E, MYO5A, DDX25, RORA, ZFY, PRKCG, CHIC1, GRB2, MAGEL2, TRIM72, CHAMP1, SLC35E1, DDA1, NSMCE3, CDH8, THAP11, RTBDN, RNF41, SPINDOC, CUL2, CDKL5, TSLIG3B, GPRASP1, NPAS1, POLR3A, PARN, RPAIN, SRC, CYP24A1, CMAS, PI4K2A, PNPO, NECAB2, INHBC, SAMD14, TNFRSF11A, SERGEF, ACR, ITFG1, PRRT2, SCEL, UTP4, ERC1, PPME1, INPP5A, LRRC10B, ABCC8, PARPBP, POLRMT, INIP, EXOC6, BRI3BP, NDRG3, NOPCHAP1, CYB561, SLC16A7, MSL1, THYN1, FUT1, KRT8, DZIP1, GSKIP, FOXJ2, CDT1, DLEU7, SIX4, HS3ST3B1, PANX2, UBFD1, TENM1, MPP1, MLST8, SACK1G, TRPC6, POLR2E, RPP25, COCH, STRN4, ZDHHC22, RHOF, DDX55, KAT7, SLC9A6, MLX, SPIN3, PRNP, TVP23B, RMC1, CCNA1, GNPTAB, AIRE, TBC1D24, BICD1, ABCG4, SYP, PSMD3, CAMKK2, TASP1, ZG16B, SYT15B, GFRA1, PEAK1, ATP1A3, TM6SF1, ABCC1, ELMOD1, DGKE, GUCY1A2, PHKB, ORC6, CBX7, KATNB1, AP2A2, IL13RA2, CELF4, PARP11, PRPH, MESP2, HEXIM1, TIPE1, CHTF8, CCDC106, EXOC3L2, NAPG, ZNF628, CHMP1B, DDRGK1
Column: elife-70779-fig8-data2.xlsx-Raw_enrichment_results-Unnamed_584
Caption: of the adjusted p-value of each term. See also Figure 8—source data 1 and **Figure 8—source data 2**  Enrichment results of the genes in the consensus module (colored ‘turquoise’)

Genes (281): JMJD6, GIT2, EPN1, BLCAP, DOP1B, USP2, L1CAM, NOMO1, GRB2, SLC25A15, RAP1GAP2, TRIM3, PPIP5K1, FBXL16, HEXIM1, AARS1, SLC8A2, WFDC2, RELCH, ADRA2A, PRDM12, AMER1, MARS1, SPIN2B, LONP2, ECD, TRAP1, RAPGEFL1, BBS4, PPP1R3F, GIT1, KCNH6, CBFA2T3, RNF26, INCENP, GDE1, MBTPS1, KCNC3, SYNDIG1, KIF11, GOLGA8H, ZSCAN2, RETREG3, AURKA, SPATS2, NPTXR, CCDC47, HSD11B1L, ZNF711, ZNF66, PGP, BORCS8, ZNF208, BEAN1, UTP4, CCNY, ADGRA1, SGCG, MARK2, BCAS4, DNAAF9, ASMTL, ITGA3, CTCF, ABCC1, FGF22, SLC27A2, DGKZ, PANK2, CBARP, ACVR1B, ARHGAP20, TCERG1L, EPS8L1, ZNF569, DNM1L, ULK3, ADAMTS5, ALKBH8, PITPNM3, NBR1, SYT7, ZNF248, P4HA3, EIF5AL1, MBD1, RTL5, RAE1, FNDC3A, DENND6B, POLR2C, GALNT16, CACNA1A, ZNF28, USP27X, UBE3B, CCND2, KDM8, ACE, ESYT1, MUC6, ZNF174, ST8SIA3, RASGRF1, FKRP, TFE3, WDR44, DCTN5, RALBP1, CRTC1, BTBD6, NLRP2, SUMO3, RANGAP1, CTSA, PPEF1, DHDH, FLYWCH1, SLC35E4, PIP5K1C, B9D1, KCND1, PLD6, FAM90A1, CDIPT, NEXMIF, CYP26A1, NDN, RASGRP2, FLCN, NRIP2, DCAF12L2, XIAP, AKAP1, MED26, ZNF91, MTHFD1, TBC1D8B, RAB3A, CLDN6, PHKB, CS, RASGRP1, SYNGR1, CABYR, COQ6, ZC3H7B, STOML1, TTC9C, EBF3, PSMD7, KISS1R, OXGR1, CENPN, MSL1, SACK1G, RBBP9, EDC4, UBXN6, ZBTB7A, COL6A1, TAFA2, EIF2S3B, MAPK8, TMEM132C, CLP1, LDHC, RPS6KA6, ACAD8, FGF13, ZNF556, LRRC28, TMEM63C, ST8SIA1, GTPBP3, LIAT1, LZTS3, RASL11A, TCF25, GABRG3, VSTM2L, TMEM185A, NT5DC3, ESRRB, HEXIM2, NOTUM, RASSF7, UBE2Z, CSNK1G1, ERCC2, TSPAN7, GAS7, MYZAP, ANKRD52, NPHS1, CDON, TDRD12, GPRASP2, SYNGR3, SLN, DOK6, SPINT2, POLR2E, TNFRSF11A, CAPN5, RAB39B, PIP4P1, NELL2, MARK4, PVALEF, ZNF574, DDX3Y, ALOX15, JAG2, CCDC106, ZNF615, TM6SF1, NDUFAF5, SLC23A2, NUAK1, XYLT2, RNF157, SIK2, PARPBP, LIG3, TPM1, STRN3, C20orf203, SLC35E1, SLC32A1, CEP126, PWWP2B, HDX, ARPP19, BRI3BP, IFNAR1, ANKEF1, KRT18, GPR137C, GDPGP1, KCNN4, HSPA12A, USB1, KIF5A, ARHGAP28, SLC38A6, PYDC1, ASPG, KCNC1, SCAMP5, RNASEH2B, FARSA, LINGO1, VRK1, BCL7A, PDXDC1, MPPE1, NDFIP2, SPMIP5, ADPRHL1, SIN3B, WNT5B, TNPO2, PIN1, SEC14L6, RNF34, ATP6V0C, RIT2, CACNG7, GPI, DCUN1D2, GOT2, CFAP410, HDIP1, ZFP37, FBXL19, ADSL, ZSCAN5B, RTTN, GNPTAB, AVPI1
Column: elife-70779-fig8-data2.xlsx-Raw_enrichment_results-Unnamed_585
Caption: of the adjusted p-value of each term. See also Figure 8—source data 1 and **Figure 8—source data 2**  Enrichment results of the genes in the consensus module (colored ‘turquoise’)

Genes (277): GPR176, CSTF1, SYT16, KNDC1, CITED1, BMERB1, KATNB1, KDM2B, IFT38, PDCD2L, ZDHHC5, DCAF12L2, KREMEN2, CPNE7, ACOT8, CMIP, DCUN1D2, DDX28, KIF5A, ATP6AP2, STX1B, SLC5A2, SYT5, CMTM4, POLR3B, MIEF1, ZNF335, RCOR2, ACTR5, GH1, EFNA2, SIK2, ZNF726, MAGEE1, VSTM2L, SLC35F2, ELMOD1, NOMO3, PTPRM, KBTBD6, THUMPD1, GLB1L3, HCN4, CKMT1B, CDADC1, SNRPN, TEF, ZNF592, CCDC120, TMEM179, GAS6, ISLR2, STEEP1, PAK1, ZNRF1, TMED3, DEAF1, TNFRSF11A, RAB22A, AACS, DNAJC9, MINK1, ESRP2, DNASE1L1, MED26, ZSWIM4, CHM, SERGEF, CHRM4, KIAA0753, AFG3L2, CBX6, HOMER3, PGM2L1, OSBP2, INPP5A, KCNH3, BEX1, EVPL, ZNF582, YARS2, VAPA, RPUSD4, CCDC47, TOM1L2, NACC1, TIGAR, GLT1D1, NXPH3, CBLN2, NEDD4L, GGN, PRRG3, ANKRD24, CORO6, DDRGK1, FLRT3, VTI1A, CARMIL2, SEMA6B, GABPB1, OCEL1, SBF1, ARFIP2, RAI1, AMIGO2, SEZ6L2, NLE1, TMEM38A, ERCC2, RNF24, PDXDC1, SUMO3, SLITRK1, MAP3K14, SPTY2D1, M6PR, ZNF526, SAMD14, ATRN, EPN1, ZNF468, SLITRK5, MBD2, SH3KBP1, FAM219B, CACNA1H, SMARCA1, CRIP2, SETBP1, PALM, MC1R, GIT2, FAAP24, SACS, PDZD8, NT5DC3, GNPNAT1, TOLLIP, KCNH6, NANP, NPAS1, PPP2R2D, THY1, DBNDD1, FTCD, ZFYVE27, ZNF57, CYP46A1, SLC39A9, MAGEC3, RNF41, DNAJC28, ZNF667, ZNF213, OTUD7A, LRRC4B, DNAJA4, ZBTB25, MAP1S, ICAM5, GLT8D2, PIP4K2C, HERC1, NCAN, HSPA12A, NUDT10, ZNF248, ZC4H2, ZNF493, TUBG1, ADNP, NGB, CERS3, CDC25B, B3GNT4, SCARB1, CYGB, SYNDIG1L, RNF112, SNAP25, CCT8, VPS53, ARL4D, MATK, ZW10, CDH8, MAP4K2, EXOSC2, ZNF25, N4BP1, CIPC, ZNF222, TMEM223, RAC3, PCBP3, RAP2A, ZNF521, NUDT14, EPN3, C2CD5, RNMT, GSG1L, RNPS1, FSCN2, SLC25A17, DAGLA, TCERG1L, ALDH1A2, RHNO1, ATP2A2, RTBDN, EPX, PDE4C, ERCC6, TAMALIN, PPM1H, CHP2, NETO2, BSPRY, CACNG8, USP2, CDH13, WIPF2, P2RX5, ZNF774, MANSC1, TMLHE, NTHL1, FRMPD3, ZNF711, CHAF1B, BIRC2, FOSB, HSDL1, FMNL1, PDCD7, MLLT1, RDH13, INTS5, KIRREL2, FLT3, FBXO22, CDH7, SFTPA2, EXOC6, ZSCAN2, CBARP, SLC35E4, ASMT, AP4S1, TERF2, INTS6, SCO1, C19orf73, SPRYD3, ZNF219, KPTN, HDX, PLCB1, ENTREP2, DNMT3B, ZNF91, MMP15, ADCY9, SEC23B, ZXDB, PPP2R1A, SPRYD4, RBP4, ATRX, PDPK1, ST3GAL2, LRTM2, MYZAP, CS, MFSD11
Column: elife-70779-fig8-data2.xlsx-Raw_enrichment_results-Unnamed_586
Caption: of the adjusted p-value of each term. See also Figure 8—source data 1 and **Figure 8—source data 2**  Enrichment results of the genes in the consensus module (colored ‘turquoise’)

Genes (278): SRPRA, BMP4, LILRB5, ARHGEF25, PPP1R9B, PTPRS, ZNF223, SLC12A5, PTPN5, ADARB1, CBX7, CHAMP1, SEL1L, BBC3, DOC2B, FIBCD1, SUGP2, SIN3B, ABCA3, TIAM1, TXNRD1, PKMYT1, PPP1R16B, RASL10B, CASK, STOML1, CS, ADPRM, NRG4, JMJD6, ZNF25, ATRX, EIF2AK4, ZFP1, RORA, DIAPH2, APOOL, CCR10, RALBP1, SMARCA1, MAST1, FDXACB1, MIP, NETO1, ZFP28, ARK2N, BTBD18, PPP2R2D, TMX3, PRPF40B, NAP1L3, REXO5, APC2, ZNF331, PKD1, DUSP3, FEN1, SLC24A3, SYT3, ZNF181, NECAB2, ATP8A2, NSMCE3, LBHD1, NUDT11, TEDC1, AKAP5, BTBD6, RCCD1, SLC25A41, DDX3Y, ADISSP, SLC32A1, PLA2G15, DMXL2, GID4, TMEM132D, CKMT1A, LRFN3, CACNA1G, PPP2R5B, VSTM2B, IL34, FASN, ISM1, IER2, MTRF1, SSBP4, RPS6KA6, CILP, SUPT16H, BRI3BP, TMEM63C, LRRC37A3, TMEM38A, MAGIX, RUSF1, NR4A1, CHIC1, CCDC177, SLITRK4, RHOF, ESCO1, ESRP2, ARHGDIA, LTBP2, CEP170B, CACNA1C, WDR74, ALPK3, CYP26A1, C17orf107, GAS6, DDX10, PRPS1, PGS1, SBK1, ZFR2, DNAAF9, MMP15, BORCS5, CHRNA5, GLB1L2, EXOSC6, SLITRK5, SLC35G1, CORO7, NUTM2B, ATP9A, C11orf71, PKP2, GABARAPL1, NF1, EIF4ENIF1, SLC38A8, POLR3F, PIP4K2C, TM2D3, KRT222, SRP54, DDA1, SLC47A1, HSP90B1, COL6A1, HLCS, FSD1, MAP3K14, THY1, NALF2, LAMP5, TSPAN9, ZG16B, GALR2, CIC, GFOD2, BEAN1, NAPA, OTUB1, OR1F1, OSBP2, KICS2, ARHGEF9, RIC8B, KCTD13, AQP11, GRP, TSPOAP1, SEPTIN6, CDH2, MYG1, BRSK2, CFAP20, IGFBP6, GEMIN4, SCN4A, WARS1, NECAB3, GLS2, AP5S1, TUBGCP2, VAPB, PPP6R1, DZIP1, UBE2I, PDZD8, SPPL2C, RPP25, TMEM272, PCNT, LOC122526780, ST8SIA3, CARM1, CDH7, CACUL1, CSNK1G1, XKR7, UBE2G1, IPO5, ZNF33A, SPOP, SPATA2L, SPRED3, HAPLN4, GPATCH1, PDGFD, PWWP3A, PTGR3, TIMM10B, ABCC1, WDR45, TMEM132C, MTHFD1, ATP2A2, MINAR1, ZNF668, TCEAL1, VPS33A, SNURF, FERRY3, SIPA1L3, ZNF667, IGSF22, PPP1R12C, DCLRE1A, MTUS2, ADGRA1, SPTY2D1, DPYSL4, PALM3, NAPG, TUBB3, CEP76, DESI1, RRN3, SFRP5, TMEM106C, ZSWIM3, BCAT1, KCNN1, PRMT8, PLCXD1, ZNF675, SLC17A7, PLPPR3, ADAD2, GART, ZNF77, MRPS16, GDI1, EPS8L2, ZNF28, CALB2, CDC6, AMBRA1, CPLX3, GRIK4, ZNF618, ST13, TOM1L2, RTN2, OGDHL, XPNPEP2, SCG5, CA7, FAM209B, PRKCB, ITFG1, KPNA3, CACNA1I, PNMA6A, STS, ZNF592, ANAPC7, POLD3, CBLN1, MAP7D2, ADRA1D, TRAP1
Column: elife-70779-fig8-data2.xlsx-Raw_enrichment_results-Unnamed_587
Caption: of the adjusted p-value of each term. See also Figure 8—source data 1 and **Figure 8—source data 2**  Enrichment results of the genes in the consensus module (colored ‘turquoise’)

Genes (273): MFSD11, MACROD2, ZFP28, GLT8D2, CSNK1D, PGK1, LENG9, OCRL, B4GALNT1, ZNF33B, HACD3, TRUB1, PRKACA, ZNF215, COL2A1, XPOT, CACNA1A, ACYP1, MAP2K4, RPGRIP1L, PRR14L, DNAJA3, PHLPP2, ZNF468, FLRT1, GID4, ABTB3, CHRM5, DOK5, GPN3, DOC2A, SPNS2, ULK3, CD226, GLOD4, MED16, CRIP2, PRSS8, SLC25A23, STS, TSC22D3, PRH1, SHANK1, ATP2B3, RRAD, FKBP4, LIAT1, LRRC37A2, ZNF711, RASGRF1, LDAF1, REM2, NGB, ALG11, KIF12, AKAP10, GOLGA7B, LRRC37B, BAIAP3, AHNAK2, LSM14B, GRIK4, CYP1A1, SMARCA4, RNF24, WDR25, ARHGEF25, MBTPS1, PLPP7, ZNF681, ZNF33A, ZNF30, KREMEN2, LRP3, PTPRT, NUTM2E, B3GAT1, SULF2, KLHL33, MPP3, SEH1L, KRT222, ZNF263, BRSK1, RIMBP2, KRAS, RBBP9, BMERB1, ST8SIA5, CLCN4, ZNF285, FOXRED1, AFF2, GATD1, XRRA1, ADAT1, PIK3R2, C11orf87, GABRB3, CCNF, ALG8, TMEM121B, FANCA, SLC66A2, GNAL, SYP, PRNP, DISP2, CA10, REX1BD, USP22, CDIP1, CHRM1, CNTNAP1, KIF3B, LYSMD2, DENR, RNF152, ARMC6, PCDH19, ATG13, MAP1S, ZFP91, ZDHHC13, CALCOCO1, DLEU7, RAD51AP1, CADM1, ARK2C, PEG3, NAPG, NPIPA7, XYLT2, CALY, MCHR1, TMEM266, KRABD5, CDK8, PPP1R1A, DCT, TM6SF2, EIF3A, SPINT2, GLT1D1, NTRK3, SAFB, ZNF213, TLE6, HAP1, ATCAY, MAFG, CTSA, KNDC1, MEAK7, TOP1, GGNBP2, WDR76, PLA2G15, CREBL2, FTCD, STK32C, CANT1, NIPA2, STK24, SLC8A3, RAB26, FLRT2, SYNE4, TTC12, PTGES3, NOMO3, EIF1AX, MEIS3, INPP5J, CMTM4, RNF157, RMC1, DPYSL4, PLK5, TXNRD1, AACS, RBP4, FAM117A, HEATR3, PPP3CB, PRMT8, SLC25A14, ADCY9, SCAMP5, CDKN3, RNF113A, UBXN6, TMEM145, TPM1, HUNK, CALR, FAIM2, NUAK1, BCO2, SCAF1, SPRYD4, NEXMIF, KIF21A, FMN1, RANGAP1, G6PD, SREBF2, AARS1, KCNE2, SLC9A7, MAP1LC3A, HS6ST3, VWA8, VAC14, OPA3, MAGED4B, TLL2, SPTB, AMER1, GRIA4, ALPK3, OCEL1, ATRN, DRG2, INSM2, PRDM15, RINL, DEF8, MED31, SLC7A1, RAE1, TMX3, PARP11, SULT1A1, CDCA5, NONO, PHKB, ARNT2, PRC1, CACUL1, MEI1, CAMTA2, KRT86, NEDD4L, TRMT2B, CCNE1, PIF1, BCL7A, SLC7A6, PGAP6, BSCL2, DUSP8, INSM1, ZSWIM9, RGS9, INCENP, PTPN5, ZBTB25, TRIM37, CSNK2A2, CHAMP1, ZKSCAN2, ZNF407, CRHR1, FAM133A, PAK5, PCBP3, MGAT3, THAP11, ASXL3, PARG, CDC25B, TBCEL
Column: elife-70779-fig8-data2.xlsx-Raw_enrichment_results-Unnamed_588
Caption: of the adjusted p-value of each term. See also Figure 8—source data 1 and **Figure 8—source data 2**  Enrichment results of the genes in the consensus module (colored ‘turquoise’)

Genes (279): HSD11B1L, SYNE4, ITFG2, PRIM1, RAB3D, MGRN1, MTFMT, RNMT, SPRED3, LMAN1L, DEPDC5, HS6ST3, ARHGAP20, GOT2, PRDM4, REXO1, GLS2, EIF3A, LPCAT4, BOLA2, PRPSAP1, HCCS, NELL1, RAB3A, TMEM132C, JAG2, MMP17, TRIM69, GNG3, SLC12A6, BABAM1, SLC7A6, ZNF821, ZNF726, ADGRL1, HSDL1, VSTM2B, SLC2A13, OXGR1, SIK2, PABPC1L2B, BEGAIN, TLNRD1, KRT17, SLC23A2, RELCH, RACGAP1, EPN3, CDH22, CACNG4, RPS6KA6, KAT7, FRMPD4, NIPA2, MSANTD4, SEMA6B, SPIRE2, L3MBTL1, MEGF8, MRM3, ALKBH5, TXNRD1, TLCD3B, DOP1B, TNFRSF13C, TRMT2B, TUBGCP2, SLC35G1, RBM23, IQSEC3, MPP2, PKMYT1, TSHZ3, ARL17A, VAT1L, PRSS36, SPPL2C, GINS3, TM9SF3, TOX3, TLE5, UBL3, PVR, ATP6V0C, TIRAP, ANKRD29, RNASEH2B, PRPF19, GPR19, CNKSR2, ARHGAP44, TFF3, DET1, PIP4P1, ZNHIT2, TM9SF2, YJEFN3, BMS1, PCSK2, TMEM132D, VSIG10L, CCND2, TMOD2, EPS8L1, VPS53, GPI, UNKL, NEU3, CES4A, TM7SF3, CAMK2G, SRSF6, RHOT1, ENTPD6, MYADML2, ZPR1, IL11, SEC23B, IKBKG, CDK16, C2CD4C, EIF4ENIF1, MAP2K1, TMEM191B, GRP, SS18L1, GCH1, CBX8, WASHC2A, CACNG5, ZFP3, NLRP2, IL13RA2, N4BP1, SLC8A2, HS3ST4, NMRK2, IDS, GGT7, CEP76, TBCEL, TIGD7, PTGR3, ZDHHC15, ZNF267, GRK5, FOXK2, KRT81, B3GNT4, ESRRB, CORO7, GPR173, DIAPH2, CDIP1, RAB11FIP3, USP27X, PRNP, FTO, RTN3, ALKBH6, ZNF845, TTC9, PALM3, GALC, NPIPA9, ZNF33B, CA12, AR, CALB2, USP35, ANKRD34C, SFTPD, RPGRIP1L, NOG, CASKIN1, TBC1D30, BRMS1L, POMT1, ABCB9, AP2A1, TMEM59L, CNNM1, RAD23A, RPP25, DDA1, SV2B, MIEF1, DHRS11, PANK2, BECN1, ADAD2, PRR4, ATRNL1, KNSTRN, RAE1, SC5D, DRP2, FAM216A, DOK6, PDZD4, PMEPA1, COL6A1, CHMP1B, ZC3H7B, KCNJ12, KCNA1, AGAP2, ARHGAP36, TMEM143, GABRA5, RAB9B, XIAP, CEND1, SMPD3, PTPRT, PEAK1, C17orf100, DRD2, ESYT1, DNMT3B, ZDHHC13, RAB15, TMED8, MYBBP1A, USP10, KCNB1, SLC25A17, KLF16, PWWP2B, ST8SIA5, CBX5, ZNF470, UTP14C, EDC4, DOC2B, FAM156A, CRB3, R3HDM4, LRFN1, STK32C, USP22, SLC25A42, INSL3, STK26, EEF2K, MAPRE2, POLR3B, WASF3, IFITM10, CLTC, ZNF304, GPX2, DGKH, PFKM, ACLY, INTS5, ANKEF1, KLHL33, SDR9C7, FBXO22, QPCTL, EID3, ADISSP, CKAP5, HDHD2, COL27A1, PGS1, NOMO3, MAGEL2, PPP1R3F, RTTN, SPATC1L, ZW10, CA7, TUB, STIP1, CYP2E1, PARP11, URB1
Column: elife-70779-fig8-data2.xlsx-Raw_enrichment_results-Unnamed_589
Caption: of the adjusted p-value of each term. See also Figure 8—source data 1 and **Figure 8—source data 2**  Enrichment results of the genes in the consensus module (colored ‘turquoise’)

Genes (275): GRK5, KATNAL1, CACNG4, DGCR6, ARL17A, TTC9C, SLC37A1, PCDH19, CSTPP1, CALY, PITPNM3, ASB8, PTGIS, SORL1, APBA2, AKAP11, RIC8B, HDHD2, ATF5, ADSL, TTC39C, PTGES3, WDR44, CES5A, FBXO31, PRMT7, MARCHF9, SLC23A2, INO80C, SSBP4, LCTL, MPPE1, SEH1L, FXYD2, POLR3E, SLC25A22, RAB40B, SPATA7, RTTN, CPLX3, BORCS8, VPS33A, PHLPP2, KPNA2, BMS1, NRG4, COX10, BMAL2, ZFTA, LPCAT4, PHLDB3, GLT1D1, POLR3F, PABPC1L2A, PWWP2B, CA4, PRIM1, DESI1, GFRA1, NSF, HROB, FTCD, CHAF1B, SLC41A2, KLHL35, SACK1G, MSL3, RDH13, SHC2, ZW10, SEPTIN3, GNA11, GSS, KLF16, NAA20, GLTPD2, ZMYM3, ASAH2, SNAP25, SULT1A4, SLIT1, MAP3K9, PIGQ, RHBDL3, MYPOP, SCAMP5, NOTUM, TRIM72, RPH3AL, ATRX, GTPBP3, MEX3B, OR2C1, SLC35D4, SIK2, KIRREL3, PDCD7, CCDC32, CILP2, NUDT11, TLL2, EID3, LONP1, CAPN1, ANXA11, PCCA, UBE2O, ARMCX1, CLIP3, HERC1, TOMM40, KRT8, HAS1, TDRD12, ERC1, NAB2, MMP24OS, TOX2, GPR173, PPTC7, NELL1, PDPK1, IER2, CBX4, ZNF219, PSMD7, USP11, MIEF2, CTSD, TUBB4A, PRMT5, RAB15, KBTBD3, L3MBTL1, DLG4, C19orf12, B4GALNT1, CRK, NUDT10, TP53RK, LINGO1, TMEM121B, AP3M1, INPP5A, RIMBP2, MANSC1, ST8SIA2, TNFRSF11A, DUOX2, KCNJ12, ATP6V1G1, PIP4P1, SAMD15, ADAD2, FTO, WSCD2, CDH3, DDA1, PYGB, ACLY, SNURF, KCNA5, KCNN1, ZBTB7A, CBLN1, TMEM185A, MGRN1, CNMD, INPP5F, PDE1B, SYNGR4, TIPE1, TIMM8A, KCNK4, CDH8, NUDT14, RNF41, SC5D, TP53TG3D, TIMM50, RIC3, UTP14A, ANO5, YWHAH, ASIC1, ULK1, PRKACA, ITGA3, NARS2, RAP2A, MAPK3, RAB22A, C11orf71, SEC23A, PPHLN1, RYR1, GNAO1, FDXACB1, KDM8, RNF24, ZNF174, CBLN2, CLDN6, SLC9A5, CCND2, IRF2BPL, GPR12, KLHL34, GPHN, SLC1A6, PANK2, CDS2, PDCD2L, CDYL2, DMWD, SLC66A2, ELAVL3, UBE2S, GEMIN4, ZCCHC18, MRM1, OXGR1, SMIM17, GOT1, NRIP2, RAPGEF1, LEO1, CDKN1B, INTS6, HDX, VAT1, MTRFR, MPP1, PGP, SYNJ1, DYM, TMED3, TSPYL2, SDR9C7, STK26, DLK1, WIF1, GLYR1, ESRP2, MEAK7, ZSWIM9, DGKE, CLCN7, KISS1R, PPP1R12C, TMEM132A, CA10, MYADM, KLHL26, TEF, TIGAR, CDIN1, L1CAM, TUBGCP5, TCF25, MESP1, FBXO34, CSNK1G2, LBHD1, NOS2, GLRA2, SYCE1, ZNF549, CANT1, COASY, GPC3, DNAJA3, RET, NPIPA9, HRH3
Column: elife-70779-fig8-data2.xlsx-Raw_enrichment_results-Unnamed_590
Caption: of the adjusted p-value of each term. See also Figure 8—source data 1 and **Figure 8—source data 2**  Enrichment results of the genes in the consensus module (colored ‘turquoise’)

Genes (275): MESP2, DOK6, TTC12, RTL1, TRMT2B, FERRY3, NXPH4, SPRN, ZNF821, ZNF628, NUDT11, CALM1, SLC25A14, AFG2B, TACC2, TENM4, TINCR, TMEM97, USP10, CHUK, RNPS1, SERP2, EFL1, GRIN2D, WNT5B, XRCC1, ABTB3, GNAO1, ANKRD52, CHGB, ADGRL1, PGRMC1, GPRASP1, RMC1, FDXACB1, MARCHF9, UNC13A, CRTC1, NALCN, HACD3, XKR7, REX1BD, TVP23B, SORL1, MAPK6, HSPH1, AKAP8, WNT3, SGSH, RPGRIP1L, LRRC36, ZNF213, CACNA1A, MAPK8IP3, ZG16B, NBR1, HPRT1, TIMM22, MMP17, PRNP, BTBD6, CDR2, SULF2, TSHZ3, NPIPA7, SAMD14, TUBGCP2, ZNF473, GSG1L, SLC25A17, LIAT1, FAM174B, SIM2, TOX2, CATSPERZ, PPP1R3E, PHLDA2, PCDH8, BEAN1, YBX2, EID2B, TMUB2, B9D1, GPATCH1, RBBP9, APPBP2, CACNG1, CARMIL2, MMP24, SLC43A2, SMARCD1, IDH3A, ASAH2B, HNRNPL, KRT18, RBM12, FITM2, CD6, MLLT1, TMEM143, TMEM229B, AMFR, WFDC1, ZNF597, RAB40C, CELF5, BRAP, CABYR, MACROD2, VAMP1, SETX, NSMCE3, FRMPD4, PPP2R1A, SPINDOC, RNF24, KIAA0753, TMEM223, ZNF835, RFPL2, PRICKLE1, MAGEL2, CDIP1, MINAR1, SLC35F4, GJD2, GPHN, ARSG, TMEM132D, CCNE1, MAP2K5, BTBD2, RASGEF1A, PPP1R12C, PPP1R1A, TRAPPC6B, SMPD3, RIC8A, WDR4, CFAP61, ZNF181, INPP5F, VPS35, MLX, SART3, CBARP, PTHLH, CYP27B1, AP2A2, LMO1, IFNAR1, HS6ST2, CCDC144A, PCNT, SYN3, TIGD3, ULK3, PEX26, MBNL2, RRP7A, ARMCX3, ATP6AP1, TAC3, INPP5A, ZCCHC2, TOM1L1, GLG1, ATP7B, ACACA, RLIM, ZNF503, RGS6, MAST3, MAZ, CDS2, SLC7A6, ACSL4, GTPBP3, ZNF219, CDHR1, EPX, CABLES2, MYPOP, FXYD6, MYO5B, TNFSF9, VMA12, ZNF174, ZNF529, METTL22, TSPYL2, NOVA2, IPO5, VAPB, FRAT1, ZNF304, SBNO1, FGD1, RTL5, NOPCHAP1, MTFMT, PYDC1, PCDH19, KPNA2, NETO1, CCDC184, MAMLD1, CIPC, TMEM266, ANO5, GABRB3, AP1S2, CBX8, FAM234B, ADNP2, ZNF416, RAD51, ZNF711, MINK1, PPP6R1, CACNG8, MEIS2, UBASH3B, HCN2, FBXO22, GEMIN7, MAGED4B, CREB3L3, MC1R, BORCS5, SUPT16H, C17orf75, GDPD5, SPMIP5, CTU2, AASDHPPT, TMEM268, AHSA1, CYGB, USP12, DGCR2, TIGAR, CADM1, DENR, HAS3, RET, SMPX, TM6SF2, TM9SF3, ZNF48, ZNF41, SLC39A6, BSCL2, PBX4, CBLN2, ESCO1, ACP2, TCF20, RHNO1, GDE1, CENPN, PUS1, SREBF2, CSNK1G2, FANCF, DYM, GLYR1, PRIM1, YEATS4, TBCD, KCNH4, RAC3, B4GALT5, ZNF653, CEP76
Column: elife-70779-fig8-data2.xlsx-Raw_enrichment_results-Unnamed_591
Caption: of the adjusted p-value of each term. See also Figure 8—source data 1 and **Figure 8—source data 2**  Enrichment results of the genes in the consensus module (colored ‘turquoise’)

Genes (282): LRP3, SKOR1, TMEM59L, ADNP, FTO, ZPR1, MAGED2, COG1, CYP27B1, SYN1, SDR9C7, NDN, RETREG3, TSPOAP1, ZW10, CHIC1, SYN3, MADD, DACT1, CRK, CSTF2T, ARG2, ABCA3, KCNMA1, ULK1, DDX55, SCN2B, C12orf75, TMEM266, ZNF263, ALG11, KCNMB4, NAB2, CLTCL1, PEG3, EFNA2, ZNF570, TSC1, STK24, PCSK2, CBLN2, SSTR2, ZNRF1, FERRY3, DNAJC28, SUPT16H, SEL1L, TRIM66, GALNT9, AP3D1, TNFRSF13C, SPRED1, GNAS, TTC7B, GNG3, C16orf95, RIMBP2, SLC25A45, PROSER3, CPEB1, CDK5R1, JHY, BMP2, WDR74, APMAP, ANKRD24, SLIT1, MBOAT7, ORC6, MBD1, POU6F1, CYP2E1, PRRT2, ZNF829, GID8, PARD6A, ARMCX2, TUBA8, CDH7, KCNB1, MGRN1, EPB41L1, SACK1G, INSL3, BTBD2, DUSP3, NETO1, ANKRD29, TDRD12, PIGS, JMJD6, FZR1, PIK3R2, POLRMT, RANGAP1, LYSMD4, CORO1C, NUP93, KIF3B, TADA2A, RASL11A, GPR173, TIMM8A, NEURL4, CRIP2, SHC2, ESRRA, RPRML, SYT5, PIANP, DLGAP4, MAP2K1, SCAMP5, GOLGA8H, GPRASP1, IFT38, LDAF1, CREBL2, TSHZ3, ZNF843, AMFR, SLC23A2, GUCY1A2, PLEKHA1, IRGQ, DCAF4, JSRP1, BCAS3, R3HDM2, QTGAL, CCDC34, LOC122526780, SLC22A17, VWCE, MAST3, CHTF8, RAD51AP1, CWF19L1, HSPA12A, FANCF, FGF14, PNMA8A, HSD11B2, RPH3A, FLYWCH1, NEXMIF, ZNF689, METTL1, RNF112, ZNF749, NOVA2, CYTH2, SLC26A11, TMEM35A, ADRA1D, RCCD1, PSMC4, LARGE1, EIF2S1, TTC9C, BCL2L10, CDIN1, SBK1, RINL, GDE1, PALM3, ZNF597, TACC2, TTPAL, GPC3, SYNGR4, DUS1L, UBL4A, RASGEF1A, PKNOX1, BORCS8, TUBB3, TSPAN9, ZNF521, CMTM1, FGD1, CD99L2, ZNF239, ASTN2, PABIR2, ATXN7L3, C11orf71, BRSK1, WIZ, FBXO33, HECTD4, CALY, VPS53, SEPTIN3, RBBP7, LRIT2, PRDM4, SVIP, ZDHHC22, RAP2A, HLF, CCDC91, SEC23B, ESYT1, ATP6V0A1, NUDT21, TMEM121B, ECSIT, SPRYD3, KCNC3, SARM1, CBX4, SIRT3, PTGR3, YWHAB, GPRASP2, AKAP8, MEAK7, SLC25A41, TMEM186, SPRYD4, FAHD1, TP53AIP1, FRAT2, UBASH3B, FBXL14, TMX4, MAGED4B, MAP6, CTXN2, MCOLN1, ARNT2, STEEP1, PPP1R37, MUC6, SEH1L, FHOD3, DNAJA4, ADGRA1, SMPD3, HS3ST2, PSMD7, MARK2, RBM23, MYADM, GSG1, KCNK15, WDR24, NPIPA9, PDCD7, PUS7L, NAGPA, MED9, GABRA5, OLFM4, SYTL5, SAFB, CARS1, PPP1R9B, PACSIN2, RILP, CDT1, CCDC106, ZFP90, CMIP, RRP7A, GCHFR, ABCB9, C17orf107, HLCS, ANKRD42, B3GLCT, PAK3, KANSL2, LINGO1, SIAH3, ZNF93, TRAPPC2, LIPG, ZIK1, HSP90AA1, GDPGP1
Column: elife-70779-fig8-data2.xlsx-Raw_enrichment_results-Unnamed_592
Caption: of the adjusted p-value of each term. See also Figure 8—source data 1 and **Figure 8—source data 2**  Enrichment results of the genes in the consensus module (colored ‘turquoise’)

Genes (281): DNMT3B, RRP12, GLRA2, FAM24B, TTC9C, HSPA8, MTMR4, RPS6KA4, TRPC5, HPRT1, ZWILCH, ZNF749, REPS2, LINGO3, ENDOV, ZNF267, TOM1, MPP2, TIMM8A, MYO5B, MMP17, PDZD8, SCYL1, ALKBH8, RTN4RL1, ENTREP2, RNF113A, KCNG1, DTX1, LMTK3, WSCD2, GDE1, TSPAN7, LARGE1, FAR2, GART, GNG7, CA7, STIM1, CILP, BEX5, TMEM25, PRMT8, GFOD2, SPRN, AP1G2, POLE, CBFA2T3, TSLIG3B, CAMSAP3, PIP5K1C, ZNF772, CDS2, TUBG1, PRKACA, ZNF239, PLEKHA1, USP10, PRRG3, PNMA8B, ZFP90, TMEM132E, IDH3A, FBXO31, NXPH4, ZNF839, STX1B, PUS1, AKAP10, PALM, PTMS, B9D1, TMEM63C, ZNF540, CELF1, RAB37, CKAP2, RIMS4, RTN3, NCAN, PTGIS, EPS8L1, SBNO1, REM2, PSMD13, HRH3, METTL15, FRY, PLCB1, JHY, PRMT5, ATP23, GLYR1, COG1, ZNF878, TEDC1, NETO1, CCDC92, ADAMTS13, ZNF774, RHOV, WIZ, ATP6V0D1, MLX, HSD11B1L, RAD51AP1, CHRNA4, SHD, CADM1, TIGD7, LRRC10B, TBKBP1, PPP6R1, SMIM10L2B, SLC25A23, CERS3, MFSD11, SLC43A2, SLC4A8, SGSH, KNDC1, FBXO22, CAMTA2, PACSIN2, PCDH20, GPRASP2, CDH3, PMM2, ZNF551, FLRT2, PCCA, ARL2BP, ELK1, MEIOB, KCNJ14, FRAT1, DAAM1, METTL1, RPS6KA5, CCSER2, NUDT21, HTR2A, PNMA8C, GLA, SVOP, MAGEE1, NRIP3, HIF1AN, ZC3H7B, DTWD1, SPRED1, RNMT, RIC8A, UTP4, GPR19, IPO5, PTPRR, SEPTIN5, HACD3, ALDOC, ZNF682, CELF4, BLOC1S3, MED31, OTUD7A, LRTM2, TMEM223, ALG1, POLR3A, TOLLIP, DSN1, MYO5A, USP31, PDZD9, HDIP1, FASN, DUSP14, PAK5, ANKRD52, METTL2A, MARS1, FLOT2, ACTN1, TTLL12, THUMPD1, DGAT2, EPS15L1, SLX4, PRC1, RUNDC3A, DEF8, CCNF, ADCYAP1, KCNG2, TUBA8, HOMER3, DYRK1A, PRNP, ZNF780B, PTGR3, RRP1B, ZFP1, TEX30, PGK1, IGFBP6, FAM156A, SLC24A3, KPNB1, SNRPN, GPRASP1, RAB3A, EDN3, ANKRD27, LRFN5, FAAP24, FXYD2, STARD5, GLCE, ZFYVE1, TRIM32, NDUFA9, GEMIN4, OGFOD1, NUAK1, G6PD, TSPYL2, TOMM34, PKIG, KCNN1, NECAB2, CMTM4, TMEM117, TMEM229B, CABYR, SVIP, LRFN1, GRIN2B, GLG1, INSM1, UBE3B, CLDN6, FBXL16, BOLA2, KCNN4, MMD, SYTL2, PYGB, PRDM10, GPI, TNK1, APC2, SEZ6L2, NDRG3, GPRASP3, GARIN5A, CES5A, RCOR2, CACNB3, USP51, NPHS1, GLS2, RTL8C, EPN1, SKA1, IL11, PEAK1, AP3D1, MADCAM1, IFT38, TOM1L2, PRKCG, TAC3, TAF4B, AP3B2, XYLT2, CRABP1, DGCR2, SMIM45, DKK1, FLT3, OR13A1
Column: elife-70779-fig8-data2.xlsx-Raw_enrichment_results-Unnamed_593
Caption: of the adjusted p-value of each term. See also Figure 8—source data 1 and **Figure 8—source data 2**  Enrichment results of the genes in the consensus module (colored ‘turquoise’)

Genes (276): ISM1, IPO7, JPH4, KIF23, TDRD12, STRN4, CS, CLTCL1, RBM23, ARCN1, FRAT2, EIF5AL1, KCNK15, UBE3B, PNMA1, RASGRP1, DDX55, TEDC2, LINGO3, GPRASP3, ZNF549, NAB2, SLC37A1, SEPTIN3, HSPA8, ASB7, MYZAP, MAGEL2, SYT7, CA7, SPATA2, ZWINT, SYNDIG1, ARVCF, ELMOD1, RILP, SART3, CX3CL1, SUCLA2, HAPLN4, FADS6, LSM14B, CYTH2, RASD2, PTGR3, TRMT6, GALNT16, CCND2, TUBB4A, SUGP2, SLC23A2, SNX32, NALCN, TOM1, GABPB1, ZNF529, LRP3, GIT2, MATK, ZFTA, WASHC2C, LRRC4B, GABRB3, MAP2K1, TIMM50, SCG5, EFNB2, NELL2, ZNF667, NKRF, MYG1, NUP93, ZNF563, SLC38A8, VAT1L, CNMD, IKBKG, NECAB3, SV2B, GPR162, RCCD1, VPS35, FAM24B, FANCM, PAK5, WNT11, ARMC7, GPR68, BEX5, C2CD4C, OR13A1, PIK3R2, PTGES3, KCNQ2, GABRQ, SYNGR3, GPRASP2, UBQLN2, DHRS13, FAABTP, POLR3B, AKAP10, CASK, ZNF154, CACNA1C, RASGRF1, KLHDC4, OTUB1, ZFP3, MCTS2, RND1, H4C16, NLGN2, PPP1R12C, NEDD4L, TEF, PABIR2, MCAT, TK1, PDE4C, STK24, CCDC34, SIPA1L3, TMEM191B, FIGNL2, BAIAP2, CSNK1D, SNCG, DCLK1, LYPD5, EPN3, NDUFA9, APLP2, KIF5A, SGSM2, MRPL10, HOMER2, ZPR1, AP1M1, HCN2, KBTBD4, ZNF668, EARS2, PARD6A, RBFOX1, CCR10, PDCD2L, TMEM223, MBD1, RMC1, CFAP410, AP1S2, GALNT9, FXYD6, R3HDM2, TLK2, FGD1, CALM3, NETO2, PIGT, HAS3, CACNG7, GALR1, EXOSC1, NHS, ELL, FSD1, YWHAB, EEF2K, SLC16A7, REXO5, ATP9A, DNAJA4, RPS6KA6, KCNA4, ATP23, CHAC1, LCTL, EPB41L3, MEX3B, TMPRSS9, OR2C1, KCNA1, ZNF66, INSM1, BRINP1, SULT1A4, MPPED1, MARK4, GNG13, C17orf100, TUBGCP2, ARG2, TRAF3, KIAA0513, ARK2C, TMEM266, CLEC4G, THAP11, PLK5, TTLL12, KCTD1, CACUL1, TLE6, TRAP1, ZNF626, RAB37, NAGPA, DOP1B, RETREG3, SLC26A11, MLLT1, GLOD4, FLOT2, BRSK2, GNAO1, USP22, DDX54, NRXN2, LIG3, GPR173, MISP, ZNF778, PGK1, ZNRF1, SLC2A6, SLC32A1, CDKN1B, KLHL1, TMTC1, ME3, SMIM10L2A, HDAC5, PORCN, DOC2A, SIRT3, LRRC36, OR1F1, GID4, CYP2E1, NGB, CDH24, TERF2, GRIA3, RRM1, GALC, OTUD7A, PPM1E, TCEAL1, TSLIG3B, SLC35E1, DGKE, PGAM5, ZNF780A, SLC7A1, PDZD7, ULK1, WDR74, PKP3, HAPSTR1, TBKBP1, SLX4, SOCS7, ADGRL1, ARMCX1, SRC, FAM171A2, TAF4B, SIX4, OGFOD1, SULT2B1, FHL1, HACD3, CLMP, C10orf88, UBE2S
Column: elife-70779-fig8-data2.xlsx-Raw_enrichment_results-Unnamed_594
Caption: of the adjusted p-value of each term. See also Figure 8—source data 1 and **Figure 8—source data 2**  Enrichment results of the genes in the consensus module (colored ‘turquoise’)

Genes (279): SCARB1, POLR3E, SFTPA2, TSPOAP1, RBBP7, TM2D3, SLC38A1, H2AJ, YPEL2, BEX1, ARL14EP, GIT2, BEX5, LRRC56, FMN1, DACH1, METTL22, MAPK3, CACNG8, FKRP, UBFD1, KCNJ12, SLC38A6, RDH11, ARMCX5, SCN2B, ZNF778, ADCY9, CAMSAP3, P3H3, MOB2, CLMP, MRM3, USP51, TMED6, NNAT, SYT3, BTBD1, BMP2, WASHC2C, TASP1, LCTL, ZNF285, GNG7, RIMS4, ZFR2, DPF1, MINAR1, FGF14, MAP3K10, GPATCH1, TBC1D25, TOMM34, PSPN, ALG1, MARS1, EID2B, ZNF174, SIM2, AMN, UBE2D1, DDX6, MBTPS1, RAI2, KCNH6, DAGLA, SLC9A6, TPX2, NLE1, CALY, FKBP4, BUB1B, TMEM59L, MAP1LC3A, C16orf95, SLC7A8, CDS2, PKNOX1, RAB3A, DGCR6, RASGRP2, ARMC6, ZFP28, CHP1, FSCN2, EPOP, ARHGEF9, SPRYD4, ALDH1A2, POLR2C, ZSCAN1, RAB9B, SPATA2L, ZNF711, LYSMD2, PPP1R16B, KCTD17, TMX3, PRC1, CTR9, EEF1A2, ADAMTSL2, CHTF8, EFL1, CAPRIN2, POLRMT, EIF1AD, CORO1C, XIAP, BAIAP3, DMKN, SENP8, NSDHL, C15orf61, RTL8B, RRP12, POLE, HSD11B2, LIG4, PIP4K2C, KCTD2, TUBG1, TIGAR, CHRM1, DHPS, PTPRM, PNPO, SYT5, TRIM72, SHC2, KLF16, CDK16, GIT1, PLPPR3, ADAMTS8, RIC8B, PSTK, AMFR, SNRPN, POLR2A, FOXK2, KCTD1, CTIF, UBL3, CBLN4, CALCOCO1, SPINDOC, MRPL10, ACVR1B, GALR1, EPS15L1, GRAMD1B, MEIOC, ZNF263, ESRP2, SPATA7, CRABP1, TLE5, SLC39A9, TSPYL2, SLC16A7, CCDC88C, SYNDIG1, TRMT2B, GFOD2, TM6SF2, DNAJC24, SEPTIN6, ARL2BP, LMTK3, MNT, CSDC2, FHIP1B, LDOC1, SKA1, SPHK2, MED26, FAM234B, FOXRED2, SLC35F2, TBC1D24, PRIM1, ATP2A2, LDAF1, DACT3, ASB16, AARS1, GALNT8, ANKLE2, PRR36, CDYL2, RPA1, CNTNAP1, STIP1, MMS19, DBNDD1, GPRASP3, CHORDC1, SCG5, NUP93, MAZ, TM9SF2, RASGRP1, CACNA1G, DLG4, KLLN, GVQW3, TRAP1, TRHDE, INHBE, RITA1, PNPLA5, SS18L1, PEAK1, ARVCF, MDGA2, TCF20, ORC6, SCN4B, NTHL1, CCDC106, NUP50, SYCE1, PSMD13, ZNF416, ANKEF1, PRMT5, FXYD2, CDH2, SFXN3, ZNF430, SSBP4, FXYD7, ZFP1, WDR74, SUMO3, MPND, TMED8, C10orf88, MPP1, ZNF567, PCDH8, EIF3A, JPT1, ERCC2, GABRA5, ENDOV, TANGO2, MAP2K1, KCNA5, FAM161B, ZNF587B, NXPH4, CABYR, METTL15, KCNG2, FNDC3A, ITFG1, WFDC2, TIMP2, GRIN2A, PPM1H, APMAP, AMER1, RRAD, ST8SIA2, SLC1A6, PITPNM3, BCAS4, CARMIL3, ZNF628, SOHLH2, PUS1, FAM180B, ARF3, DRG2, FBXW2, AGAP4, MPPED1
Column: elife-70779-fig8-data2.xlsx-Raw_enrichment_results-Unnamed_595
Caption: of the adjusted p-value of each term. See also Figure 8—source data 1 and **Figure 8—source data 2**  Enrichment results of the genes in the consensus module (colored ‘turquoise’)

Paper: PMC9005191 (part 61 of 167)
